Paper: PMC6773529
Gene lists read by software from the paper's tables and supplementary files (Rummagene). Names were converted to human gene symbols, whatever the organism studied; row order is not kept.

Column: v1.xml-Table_1-ParentalGene
Genes (8): POFUT3, LMO7, FGFR4, FGFR2, ZNF609, SVIL, DMD, RBFOX2

Column: v1.xml-Table_1-miRNA_Target
Genes (5): WNT3A, BCLAF1, SRF, CCND2, HDAC4
